Paper: PMC8681024
Source: Rummagene, which extracts columns of genes from supplementary tables. Genes are given as human symbols even where the study used another organism, and not in the table's order.

Column: mmc2.xlsx-Sheet_1-GeneSymbol
Genes (198): ABCA6, ABCA7, ABCD1, ABCD2, ABI1, ABLIM3, ACER3, ACKR3, ACP2, ADAMTS15, ADAMTS19, ADAMTSL4, ADCY4, ADD2, ADORA2A, ANGPT1, ANGPTL4, ANK3, AOX1, APOA5, ARG2, ARHGAP19, ARHGAP30, ARID2, ARSH, ASNS, ATF4, ATP2B1, B3GNT9, BCAT1, BEST2, BIN1, C3, C6, CASR, CD160, CDA, CEBPG, CHAC1, CHPF, CITED2, CLEC6A, COPS8, COX7A2L, CP, CTSA, CYP4B1, DCN, DIO2, DLG3, DSEL, DUSP3, EDA, EFNA5, EIF2B5, EIF2S2, EIF3F, EIF3M, ELK4, EPHA3, EPHX1, ETV1, FKBP9, FOXA2, FOXO1, FSTL3, FTH1, FUT5, G6PC3, GABPB1, GALNT15, GBA1, GBE1, GCNT1, GJA4, GLB1L, GLS2, GLYAT, GNAT2, GUCA1B, GYG1, H6PD, HAS2, HAUS4, HOMER2, HPD, IL1R1, INHA, IRF6, IRS1, KAT8, KDM7A, LAMP3, LARGE2, LCP2, LTA4H, LTBP3, MAGED1, MAOB, MAPKAPK3, MBOAT4, MIOS, MNAT1, MNX1, MPST, MSL2, MTHFD2, NCK2, NIPAL4, NMNAT3, NNMT, NPBWR2, NSF, NSMCE4A, OGA, OR51B4, OR5K4, PABPC1, PAPSS2, PBX1, PC, PCBD1, PCDH7, PDCD7, PGF, PLD1, PNMT, POLR1D, POLR2L, PORCN, POU2F2, PRDX2, PRICKLE1, PRKCE, PSMA5, PTAFR, PTGDS, PTGFR, PYGM, RARRES2, RASA4B, RASSF2, RASSF4, RBP4, RGS2, RGS4, RPL17, RPL24, RPL5, RPS6KA5, RSL24D1, RSPO4, RUNX3, SELPLG, SEMA4D, SGK1, SHH, SIAH1, SIAH2, SKAP2, SLC16A3, SLC18A2, SLC20A2, SLC22A4, SLC25A18, SLC2A5, SLC35D2, SLC39A8, SNAI2, SPON1, SPTB, SSTR1, ST3GAL5, STAP2, STX19, SUMF1, SYNPO, TAF1D, TAF5, TERT, TGM2, THBS1, THSD4, TIMP1, TIMP2, TIMP4, TNFSF14, TNNI3, TNNT1, TNNT2, TRIB3, TSEN15, TXNRD3, UPB1, VKORC1, VTN, ZNF496, ZNF74
